Source: Rummagene, which extracts columns of genes from supplementary tables. Genes are given as human symbols even where the study used another organism, and not in the table's order.

Genes (10): ATP5PF, F10, F11, F12, F2, F3, F5, F7, F8, F9
Column: polymers-14-02403.nxml--Formulation_Name
Caption: on dependent variables—such as particle size, zeta potential, and polydispersity index (PDI)—as shown in **Table 2**  Effect of polymer and TPP concentration on particle size, zeta potential, and PDIF1F2F3F4F5F6F7F8F9F10F11F12

Paper: PMC9229304
